Paper: PMC7038174
Gene lists read by software from the paper's tables and supplementary files (Rummagene). Names were converted to human gene symbols, whatever the organism studied; row order is not kept.

Column: ijms-21-00943.nxml--Mutated_Writers_Readers_and_Erasers
Caption: the chromatin environment is altered at the gene locus, thereby affecting the transcriptional activity (**Table 2**)  Genes with modified chromatin environments in a diseased contextTP53CDKN2AIncreased H3K9me2TSSC3FSHDmiR-181cSat2p21IL6TAL1TMPRSS4RASSF1ASTAT1/MyD88
Genes (17): NSD2, DNMT3A, BRD2, BRD3, TET2, TRIM33, SETD2, TET1, NSD3, BRD4, HDAC2, DNMT1, PHF6, HDAC9, BRD8, PRDM9, SETD1A

Column: ijms-21-00943.nxml--Gene
Genes (8): TMPRSS4, RASSF1, TP53, TAL1, CDKN2A, TCEAL1, PHLDA2, IL6
